Paper: PMC10754580
Source: Rummagene, which extracts columns of genes from supplementary tables. Genes are given as human symbols even where the study used another organism, and not in the table's order.

Column: medi-102-e36597-s009.docx-0-Gene_markers
Genes (12): CCL20, CCL5, CD14, CD163, CD19, CD3D, CD3E, CD3G, CD47, CD68, CD86, GATA3
